Paper: PMC10583181
Source: Rummagene, which extracts columns of genes from supplementary tables. Genes are given as human symbols even where the study used another organism, and not in the table's order.

Column: ijmsv20p1600.nxml--Differentially_expressed_miRNAs
Caption: Biotech Solutions Co.,Ltd (Shanghai, China), and the primers sequences could be found in Table **1**  Top 10 upregulated and downregulated miRNAs, lncRNAs, and mRNAs in UCECGene symbolUpregulationDEFA5MAGEA9BRPTNPOU3F3AMBNMT4MAGEA3SPINK6CST1CST4DownregulationSLITRK3BCHETCF23C7PTGER3PTGFRMYH11SSTR3DPTDES
Genes (20): AMBN, BCHE, C7, CST1, CST4, DEFA5, DES, DPT, MAGEA3, MAGEA9B, MT4, MYH11, POU3F3, PTGER3, PTGFR, RPTN, SLITRK3, SPINK6, SSTR3, TCF23
